Paper: PMC12529477
Source: Rummagene, which extracts columns of genes from supplementary tables. Genes are given as human symbols even where the study used another organism, and not in the table's order.

Column: ac5c03829_si_007.xlsx-Supplementary_Data_6-Unnamed_2
Genes (7): CCNK GSPT1 IKZF3 PGK1 LRRK2 RBM39 IKZF1
